Paper: PMC6368565 (part 1 of 2)
Gene lists read by software from the paper's tables and supplementary files (Rummagene). Names were converted to human gene symbols, whatever the organism studied; row order is not kept.

Column: 41467_2019_8593_MOESM7_ESM.xlsx-SuppData4A-Unnamed_5
Caption: Supplementary Data 4
Genes (28): KCNH6 MROH2B ATL1 VAC14 USP54 FAM135B MYH11 RIMBP2 RTEL1 HAO2 CELF1 LAP3 OR5L2 THBS4 MED12L YJU2 WDR64 CGN GCK UPF1 SEMA3D CSMD1 BRDT IRF1 DIP2C DCDC1 ITGA8 RCOR3

Column: 41467_2019_8593_MOESM7_ESM.xlsx-SuppData4B-Unnamed_5
Caption: Supplementary Data 4
Genes (63): FNDC3A ELOVL5 TUBB ATP11B FAM227A DAW1 PCLO PCOLCE2 PCDHA10 DMBT1 C1orf87 ITGB3 SON FGG MLH3 LTBP2 DRC4 MRPL22 FOXK1 COL6A1 DCAF1 CPSF1 TRIM58 CDRT4 ATP2B2 ARHGEF11 PIGT SUCLA2 POLL SPTAN1 NUMBL ZNF599 SETDB2 DLC1 SLITRK3 POU6F1 RAD18 SAA2 TRPC4AP RIMBP2 SMO CEP290 CACNA1S ABCG5 SLC8A2 DPYSL4 ABCA12 ZBTB41 ZNF574 ERCC2 NALCN WT1 DBT H1-0 ADGRA3 NDUFS3 EML4 LLGL2 TLR4 GPR61 SSX2IP EPAS1 KLRD1

Column: 41467_2019_8593_MOESM6_ESM.xlsx-SuppData3A-Unnamed_1
Caption: Supplementary Data 3
Genes (46): STX2 FAT1 ZNF483 SPOP TAP1 MAP2K1 TENT4B ANK3 SACS SF3B1 CASP8 ERBB4 KDM5C MBD1 PIK3CB MGA ADNP FLG CREBBP NCOR1 TP53 PTEN BRCA2 PTCH1 EP300 ASXL1 MPO ZNF750 AKT1 NOTCH2 HRAS MET IGF1R PBRM1 EPHA2 MTOR ATR TCF7L2 MAP4K3 IDH2 PIK3CA NF2 EGFR MUC17 FGFR1 GNB1

Column: 41467_2019_8593_MOESM6_ESM.xlsx-SuppData3B-Unnamed_1
Caption: Supplementary Data 3
Genes (50): NTN4 PDGFRB CDH1 RUNX1 CNKSR1 TRAF3 DDR2 TP53 RET CDH4 ERBB4 PTCH1 CUX1 ERBB3 ERCC2 EGFR PIK3CA MYCN TET2 TSC2 MUC17 MYOCD GUSB H3C2 ZFHX3 XIRP2 MSH6 SMARCA4 MYC ACO1 XPO1 SACS SOS1 RAD21 EZH1 FLG MGA NOTCH1 GNPTAB BCLAF1 POLE NFKBIA EWSR1 EP300 BRD3 TP53BP1 SMO WT1 DIS3 MEN1

Column: 41467_2019_8593_MOESM6_ESM.xlsx-SuppData3C-Unnamed_1
Caption: Supplementary Data 3
Genes (15): CREBBP MDM2 TP53 ASXL1 QKI ESR1 KDM6A MDM4 ARHGAP35 NF1 STK11 ERBB4 GNAS EZR NCOR1

Column: 41467_2019_8593_MOESM9_ESM.xlsx-Figure_3a-Unnamed_1
Caption: Source Data
Genes (50): PDGFRB RAD21 BCLAF1 XIRP2 RUNX1 SMO RET EZH1 TP53 MYCN MUC17 MYOCD ERBB4 BRD3 POLE TP53BP1 H3C2 NTN4 TSC2 GUSB MEN1 SOS1 PIK3CA EWSR1 CDH1 FLG CHD4 NOTCH1 ERBB3 PTCH1 EGFR ERCC2 SACS DDR2 EP300 MGA GNPTAB CUX1 NFKBIA SMARCA4 XPO1 CNKSR1 MSH6 TET2 ZFHX3 MYC TRAF3 ACO1 DIS3 WT1

Column: 41467_2019_8593_MOESM5_ESM.xlsx-ER1_snv-geneName
Caption: Supplementary Data 2
Genes (459): ITIH5 GNE XXYLT1 USP28 RHOBTB2 MPO CHRNA4 MERTK ISM2 IL34 CFAP65 MEIS3 DYNC1H1 PLA2G15 PCDHA13 RAPSN KCNA5 SLC35E3 AHDC1 NCOA2 UTRN PHLPP2 MTAP PEX5L KLB VTN PARD3 GBP6 SLC5A11 MEGF10 AOAH THBD CNTN5 PUS10 TRIM3 PIK3CD PRKCG AMBRA1 NAV2 LRRC8C ARFGEF3 NR1I3 GPSM1 SLC25A45 PCDHB16 RHO TTI1 ZNF592 HAP1 PWWP2B NAV3 CATIP FAF1 NUP210 MRPL37 NDRG1 PPFIA4 PSME2 SLC23A1 ENTREP3 THUMPD1 NIN PCSK5 IPO11 PRKDC GTF3C1 HSPA9 CHRNA9 SAMD1 ANKRD52 NOS1 DNAJB13 USP5 GATA2 ACTN3 FBXW8 MGRN1 FGR KNTC1 MOV10 MYCBP2 MED12L CPQ GNPAT ZCCHC8 EYA2 CCDC80 MIOX CEP131 GHRHR PPP1R13B BTN1A1 FLT4 MTG2 DYRK2 PCNT REC8 SCAMP4 MASP1 CEP164 PLCG1 MOV10L1 CBLC TRMT2A F5 RALGDS ARHGEF2 ADGRA2 EPHA2 HCN4 MFNG TREM1 USP22 HMGCR SMTNL1 TRIM2 MSH5 HRAS CDC42BPG HIVEP3 KCNH3 RELN SNAP47 BBS10 R3HDM2 POLG KAT6B SH2B3 TRPM4 DARS2 CRHBP TXN2 KLRG1 PXYLP1 PLXNC1 RABGGTB DCP1A SPIRE1 PCSK2 ATG2B LMAN1L PSD3 KDM4A NOL4 NOL6 KRT1 LAMB3 SLC6A6 TLN1 PPP1R18 UBE2G1 WIPI2 STOX1 FAM234A SLCO4C1 USP54 PHKG2 WDFY3 SCN1A USP36 MAP3K6 PCK1 GPAM GMEB2 CEP104 EPHA10 CUL9 CCT3 NCAPH MAP1LC3A CENPT KRT13 LUZP1 IMPDH1 EHF GTPBP3 SKIC8 CDHR2 FGF3 EFEMP1 FKBP2 OGDH GRM7 TMEM87B FURIN RTN4IP1 KIF5A TM2D2 KCNA3 ZNF608 TAS1R2 BTBD10 SFMBT1 TRAPPC2L EPHX1 EFCAB5 BTN2A2 SCAP CNOT1 IGF2R ITIH3 COL4A4 ZNF14 ATL1 LIMCH1 NSFL1C CRTAC1 C1QTNF3 ZNF17 ITGA2B SREBF2 TERB2 CNNM1 CTNNA1 NBEAL2 DHX37 TBX5 ZNF629 ZBTB21 SPATC1 FRMPD2 FRMD4B ABCA3 SANBR HTR2A PTPRZ1 RASGRP2 SEMA4C LLGL1 ARFGAP2 CCDC146 MST1R ADGRB1 IQSEC1 B4GALNT4 FBXW5 HELZ2 NID2 CENPE TMEM181 ZNF544 GAS2L3 NAA35 FZD2 SLC35H1 PLEKHB2 EP400 FBXW4 HECW1 TRAIP PGGHG CALB2 GFPT2 ARMC2 INO80D ITGB1 DET1 EDEM1 DIDO1 CLSPN FBXL20 CHRNE MLC1 SRCAP PROM2 MCAM PRPF18 SEC23B GCNT1 WDR55 PIK3C2A BIN1 NKX3-1 CSE1L PNPLA3 TAB2 MED6 MYOM2 HERPUD1 SENP2 COL9A2 CDK3 ADAM10 ELP1 GANAB PCDHA1 CIT TBR1 MYH15 ANO3 ANKK1 MUC5AC ERP27 SYNDIG1 ETV1 TTN PLEC RIMS1 RBMS3 EEPD1 ENAH CAPN3 RHBG GLRA3 C10orf88 SLC7A14 CLDN10 COMT MMEL1 MIB1 ZNF44 ATP2B2 ENPP3 TAF4 SPDYC CAP1 CHRNG CD151 GPRC5C UBAC1 PALMD RNF167 SGCG GUCY1A2 CTNS NRIP1 COL11A2 NPC1L1 ZNF292 E2F2 COL20A1 XKR4 NUAK1 FBXO25 TEKT3 SLC35F6 MEAK7 ADAMTS14 TMEFF2 BOD1L1 KATNA1 ULK2 C1orf94 HAND1 MAPRE2 MYH7B EPB41L4B SLC7A1 EXTL2 DCANP1 AXDND1 PDZD2 NCOR1 ZFHX4 FEM1A CCN1 SIGLEC9 VPS13D MKI67 ZNF800 TMEM179B FCGBP PRKCA LPXN PPP2R5E CYP24A1 CEP68 F11 MDN1 ASPM LAMA3 DGKE BMP7 LAMB2 ZNF366 FANCI LYPD3 TMEM184A CFB DLG4 LLGL2 MGA ZNFX1 PDE2A MMP17 MYT1 FHDC1 MARK4 PBX3 TRAPPC1 ZFP36 TIMP4 ZNF513 MAP1S PFAS EHBP1L1 BFSP1 ZNF823 CHPF VPS33A GZF1 OSTC KIF13A SDK1 CDC40 SLC26A2 TJP1 PTPRO CACNA1S PSEN1 ZFP14 CS GGNBP2 FAM20A HGSNAT ACCS SLF2 TSHZ2 RNF215 CHODL COL4A1 CDC34 BRME1 PEG3 ADCY5 CYP11A1 RGS7BP TSPAN33 ERBB4 EML3 ZNF878 MED13L HLCS LENG9 PIK3CA MON1A INHBB GCDH LCMT1 ZNF540 GAR1 TTLL2 SLC25A47 CARD11 CARD14 IQSEC3 NR2E3 CRY1 MGME1 C1orf74 IL12RB2 CBFB ABCA4 SOCS7 SPATA2 TRIM28 CFAP61 ELAVL3 SRRM2

Column: 41467_2019_8593_MOESM5_ESM.xlsx-ER2_snv-geneName
Caption: Supplementary Data 2
Genes (469): ATAD1 FOLR1 MRPS12 HAPLN3 SLC5A1 BRD10 B3GALT4 TET3 CHDH NARF ZNF512B PARP6 C8orf34 DAP3 TRIM25 CAPSL BTN3A2 COL24A1 H6PD LRTM2 TIGD6 COLGALT2 ITGB2 LDAH KMT5B RALGAPA2 CNTFR AKNAD1 TRRAP PIK3CD DHRS1 TENT4A DIDO1 TIMELESS ZNF549 ZNF335 EFCAB5 PLEKHA7 KPRP ZKSCAN5 WASHC4 ZKSCAN2 ZNF780B LAMB4 MGAT5B GOLGA3 ZZZ3 KCNH1 PBX1 TCF20 DBN1 SLC20A1 INPP4B CRYGS RBM19 LARGE2 MED13L C9orf50 GBP7 DNM1 ATP12A IFI44 PRDM4 GTF3C1 RHO RAPGEF4 ZBTB35 MATR3 GRIK5 GART WDR7 RHBDF1 DHX16 KRT85 SLC24A1 PRG4 ELOVL2 RXFP1 HTR1E FLII TLN2 HUNK CD163L1 C2CD2 KIF24 TRAPPC9 ZNF264 MARK4 AADACL4 ZC3H18 CAPZA3 TMTC4 PTK2B PCDHGC5 PDE4B AMIGO2 PRRG2 TEX10 SKAP1 CNOT12 ADGRA2 PCSK6 AK7 HSPG2 WDR83 ZSCAN20 FBXO2 PFKFB2 RFC2 PHC2 LUC7L3 SIK3 CFTR TLL1 ECT2L HNRNPA1 SYNE1 ADAP2 EFCAB13 PDCD11 KRTCAP3 SELENBP1 OR1M1 FNBP1L ZC3H12C PRICKLE2 KLK4 ATP13A3 ZSCAN31 TMEM145 RBBP8 UBE2K CORT DYNC1H1 ZBTB26 PCNX2 SUPT20H ARAP3 GRIN2A SLC38A11 TECPR2 FN3KRP GORASP2 RBFA TXNDC11 DPYSL4 SOAT1 PSMC2 RPL32 GTF2F1 NCDN TPCN1 GLI3 CLEC7A ZNF608 GLDC PPFIA1 TMEM161B SLC35H1 ARHGAP20 DCDC1 MBD5 PRDX3 PPIP5K2 C1orf162 PSMC3 PDE6A ABCA4 CPB2 CLTC SLC45A2 PDZK1 NAAA CHD2 ANKRD12 MRPL24 ADH1B SHROOM3 SLC26A5 SORL1 SYNE2 P2RX3 MYBPC1 C1S PGM1 NUP188 TBL3 CD2AP SLC6A2 PTGR1 ALPK3 YARS2 CFAP276 CIT PHLPP2 STUB1 COL4A4 SLC25A10 EIF4ENIF1 RSAD1 CRIM1 OPA1 NIN CSNK1D CDC25B CYP4A11 SGK2 MTMR12 ANO7 NFKBID PNLIPRP3 TFB1M PARP1 NACA SLC25A38 NAA11 FPR2 SLC25A2 RO60 SRR ADPRS KMT5C MAP7 TNRC6C OBSCN PRSS58 EBNA1BP2 MAPK14 DSG2 MAEL CPAMD8 ACLY SMOC2 FRAS1 PIM1 ERBB4 ZNF217 PLCE1 SYNJ2 FARP2 VCP KDF1 PPT2 OAS1 PRR14 MAP2K1 THSD7A ABCC5 RABEP1 UBL7 CPE HS2ST1 CAMTA1 ZDHHC18 TARS2 GNRHR PDIA4 GSC OR5D16 PFN4 CERK TTN NUP214 LRP1B SLC12A5 GP5 YBX3 RBFOX1 TCTN2 HLA-DOA TAF6 ZNF25 ATP8B1 PCLO TRIML2 CMPK2 PIK3CA PARP9 APOH KIAA0319 CAMK2D ENTHD1 SLC12A7 HOXA3 GLS2 SF3B1 CASP8 RABEP2 PTCH1 CLSPN COL15A1 GALNT6 PFKM ZNF318 WIPI2 PPRC1 NAV1 APOBEC4 PHRF1 DNAAF9 PPWD1 CCDC73 EGFR GLT1D1 LAMB3 CFAP141 ACR TCF7L2 RPL6 PARS2 KMO GIGYF2 RPF1 MUC5AC PDZD2 CREB3 NPHP1 MTX2 ADAMTS18 ADAM17 TNFRSF12A NUP155 CAPN2 SLC39A3 THSD7B SNX33 FKBP1B ARHGEF11 SPHK1 DHX32 CCDC57 CDKN2AIP THSD4 SACS ARID1B EPB41L1 KRT20 EVPL DDB1 C17orf78 MUC16 MDH2 SLCO1B3 ZFC3H1 CCDC158 BUD13 ADAMTS6 COG4 ANTXR1 RAB29 E2F6 CIITA PLEKHA1 TNFSF4 SYTL1 UBR4 PLCL1 ELOVL5 CPEB2 PI4KA FAP SPAM1 AVEN TASOR SMOC1 TNPO1 SLC2A7 WDR19 PAPPA DISP1 RAPGEF1 PTPN12 ANO4 GON4L VPS18 ADH7 DIP2B TM9SF4 OR1L3 BAHD1 SYK RGR DCHS1 NEK11 IDE UPF2 PAK1IP1 MYO18A BRAT1 DOCK3 NEK9 NET1 BCAT1 SNX14 TTF2 SLC38A12 IQGAP3 DNM2 PARD3B HTT CAPN11 ELMO1 TMEFF2 ZNF536 ADAMTSL3 ATP7B SLC44A1 RELT ENPP3 CRYGA COL7A1 GAREM1 CSMD3 AMBP FLNB IL18 CKAP2L DNAI4 SEC24C SAP30BP EDC4 RUFY1 DPF2 XPO7 SEPSECS LAMA1 RPGRIP1 ADCY4 RAB11FIP3 ZMYND10 ARHGAP45 PDE8A PRUNE2 CTNNA2 MIER3 NPAS4 LYSMD4 ADARB2 ERCC3 NFS1 RAB25 SSBP2 PRPSAP1 RTCB PROSER1 FCN2 PAK5 GABRG3 HAGH STRBP CEACAM6 COMMD9 ZNF462 NWD1 NBAS SMIM3 DCAKD SFXN4 INVS BNIPL SMC6 TELO2 RIOX2 ESPL1 IGF1R PPP1R21 ZNF142 TTC3 ELP4

Column: 41467_2019_8593_MOESM5_ESM.xlsx-TN1_snv-geneName
Caption: Supplementary Data 2
Genes (476): ZZEF1 FOXK2 UTRN CRIM1 ABCA6 CPLANE1 DTNB NUCB2 NFKB1 MRPL37 ARHGEF18 IFT172 DSG4 SEC23B SGCE NCOA7 PSG1 SLC52A3 AHCYL2 DPYD MFSD1 CTR9 PPRC1 AVL9 AMPD1 CEACAM1 MFF MDC1 ATP8B1 NIT1 SYNE1 KCNAB1 FRK SLF2 NEB HNRNPU TRIOBP RMDN1 RERE THEMIS CFAP100 SIRAL2 TOM1L1 SLC20A1 AGER COXFA4 CRELD1 SETD4 TXLNB HSPH1 CRISPLD2 TGM6 KPNA6 CEACAM6 UPK1B AHNAK CNDP2 ANO3 EHBP1 PRPF3 LMO7 CCNB1 RPS27A NNT KRT78 NFE2L1 NDUFS1 RAP2A USP24 WDFY3 PA2G4 ACAD9 GDAP2 PYROXD1 DDAH2 KAT5 GPR137 EMILIN1 OR8K1 NOP14 PYGM ENPP2 ALG6 TAS2R5 SLC2A10 MED13 ANKRD12 HELLS TTLL6 SPAG1 RPS6KA4 DIP2A FAM91A1 EIF3A LRPPRC CABIN1 ATAD5 ITGBL1 HIKESHI MTRF1L SPATA46 GFRAL MCHR2 CDKN3 MUC16 COPA ZC3H7A CYRIB GCN1 ZNF280B ARMC12 RASD2 IDH3B LGALSL BRINP3 OR2L13 RRP12 ABAT LCE4A SERGEF UBE3D SV2A OTUD4 UXS1 THNSL2 CNTNAP4 RABL6 CD109 ZNF304 PRG4 MLEC APOF IFT74 CRACR2A PRR14 TTC14 ADCY3 PDE10A WIPI2 FRAS1 SULT6B1 EGLN2 NUCKS1 PAK1 OS9 UTP6 SLC13A1 TNP1 METTL16 DIDO1 WSB2 RSF1 GKN2 RICTOR C1orf162 TUBGCP6 ADAMTS4 UBLCP1 C18orf54 ELMOD2 ARID4B PDE4DIP GPR22 COL5A3 STK31 UNC13D LRP12 ACACB STRN3 GAS2L1 HAAO RNF213 SMURF2 STOML2 SEC61A1 OR1Q1 VLDLR ATL3 CFAP65 MEOX2 DEPDC7 MIER1 XRCC4 MPND NUP214 CHPF PXDN WDR91 GGA3 USP3 PDGFC SLCO1B3 GPR87 TRPA1 HGD ZMYND10 ELP2 OBSCN KALRN CDC73 NANS SOX13 LIFR ANKRD13A CNTF RASSF6 USH2A CENPC ELAC2 CDC42BPA CLSTN3 PPIP5K2 FBP2 PPP4R3B EDRF1 PITRM1 DHX36 SLC9A9 RCOR3 TATDN2 DIP2B C6orf58 CFAP43 PCLO DNMT3A EPS15 BBS10 PBX1 MYH13 TKFC ANTXR1 APOBEC3G CPEB3 HPD SEC61A2 COL27A1 BNIP3 AP4B1 KAT6A EFTUD2 MRPL4 CHD4 WDR47 WRN STAT3 DHX57 OSCAR CIMIP5 GEMIN5 HMGN3 GBF1 SGO1 EXOSC9 LUZP1 CCIN PPP4C SACK1B LCLAT1 LRIG2 FXR1 BUD13 CHTF8 CUBN HAUS1 ANO6 MET AJUBA ZDHHC18 DNM1L VPS52 CKAP5 PHB2 CIRSR DPPA2 NCLN FLG2 C1orf87 CITED2 API5 ADGRL3 NSMCE3 MLLT6 TCF4 PCARE CDH2 NEMF TDRD1 A1CF ERVFRD-1 ZNF774 SPRR1A DCUN1D1 MAPK14 PRP4K APLF GPAT4 GPC6 DSP ASH1L SERPING1 IFT80 KHDRBS1 USP5 BCCIP EYA4 GLRX2 NDUFA12 ZNF860 L3MBTL4 EIF2D HMCN1 AXDND1 FHOD3 CEP68 PHF20L1 MED23 NCK1 MAP7 ZNF260 HCN3 ENPP1 MED1 VPS53 COL11A1 PPP1CA FLII ZFP82 LPCAT3 LYN BLTP1 COQ5 RPE65 ADCY10 ANKRD27 MX1 DAXX CNPY3 HIVEP2 LYST MCM2 PADI3 STK39 TRAF6 WNK1 INTS7 BRD1 RTEL1 SPAG16 CRISP1 NPLOC4 ZNF677 FAT1 CUL4A PMS1 ANGPTL5 PDSS1 KIF13A NR1D2 TMPRSS11E TNS3 RARRES1 SMARCA5 SORBS1 CHMP2B MIA2 ALDH18A1 MYLIP PES1 DOCK8 BTD PLS1 TMPRSS11A RGS14 STRN4 GATAD2B COL6A6 MLXIP WASL B3GNT4 RGS17 NLGN1 COL14A1 SMARCAL1 MYO1E ID2 PKD2 MAG PTGES3 MPDZ CYP3A5 ZBTB22 MUC17 ZC3H18 HGF PBRM1 RUFY1 SMNDC1 PRDM1 LDB3 PIWIL4 DNAAF3 MFAP1 ADNP DNAH3 INTS8 CIART ZFP36 CNTN2 RWDD4 AKR1C8 CHAF1B ZFP64 CPXM2 KIF5B BCAS1 SLCO4A1 TOM1L2 DLG5 KYAT1 CHMP2A MSH6 NDUFB10 RAPGEF4 TASOR2 BTN3A1 ICOS RELA POLR3B IDH2 PGAP6 CALML3 PTPRG UGGT1 ZNF287 GOLGA4 C22orf23 LAPTM4B SHMT2 DPEP2 SNAP91 TTLL13 STRADA KIF6 ABCC4 CYP4F12 GJC3 TRMT6 ATRN OTUD7B TUBAL3 PIGS ZNF232 KLHL11 LRRIQ3 WDR46 GLYATL1 ALG8 DYNLRB1 ZNF25 PRCC LAMA5 KIF21B CARD6 PHIP SMTN CRAMP1 HOXA6 MIOS SEL1L3 GLRX3 ZNF410 ZNFX1 ITGA7 USHBP1 EXT1 NOTCH2

Column: 41467_2019_8593_MOESM5_ESM.xlsx-P1_snv-geneName
Caption: Supplementary Data 2
Genes (967): GART KRT9 ATP1A1 DOT1L LAD1 NAALAD2 TGFBR1 S100A14 TRIP12 KCNN2 TJAP1 ABCG1 SLC1A3 SLC22A4 TTR STC2 BTG3 PIGR HERC2 SHH PLK5 TOR2A RNF212 PIK3CB OXCT1 TRAPPC14 RND2 PPIAL4G FAT4 KIF7 ITGAE ZNF430 SMC2 ARID1B CCND1 FNDC3B TCF7L1 FANCF CDON BBS9 HAL FSCN2 MNT SLC9A8 PXK BCLAF1 CD33 CNGB1 EPB42 ERBB4 ADGRB1 AARS1 DNAH3 PLG IFT88 SCARF2 IFNA10 KPNB1 CFAP45 CSMD1 KNSTRN LPAR3 AUH PPRC1 GUK1 ARHGAP25 KRTAP24-1 FNDC3A ALG6 LUC7L BAIAP3 EFCAB3 CHRNB4 PEX16 ST8SIA2 PI4KB PACRG ZNF267 DRC7 KCNH6 ILK STXBP2 KMT2D SMYD5 EVX1 DHX16 SACK1B TSHZ2 POLQ QPCTL MYT1L TBC1D22B USP37 ASRGL1 KRT39 HSF4 TNNI2 CLN3 COL4A1 NKPD1 UBR7 MKRN2 GBGT1 LAMB1 NCKAP5 RFX6 IL2RB PDILT ENDOD1 PCDH15 RGMB IGF1R SPECC1L THUMPD2 DPP9 SORBS2 PDZRN3 IMPDH2 IFT122 STAC2 MYO1C MYH6 TMEM270 SCARF1 CRMP1 ACAP3 SEMA7A GON4L CFTR GAPVD1 TIGD5 GATA2 CHST6 OR2Z1 DPYSL2 MST1R DNAJC13 CDC42BPG FGD4 PCDHGC4 FFAR2 TMC2 ITK PSMD3 MN1 LPP PAQR6 CAMK1G EP300 ATP13A2 PRPF38B POLD3 MED1 RASIP1 EMILIN1 VAC14 KCNA2 KISS1 TBC1D5 USP50 ARMH4 UNC13B ZNF274 TMC1 BLTP3B ADGRL2 IL18RAP C11orf16 KANSL1L PRTG NUFIP1 DNAAF1 KCNC4 GTPBP3 FERMT1 BMPR1B PSMC2 ZPBP2 PEX19 CACNB3 CIITA GJA4 UBR4 RRM1 SHKBP1 THSD7B ZNF879 TUT1 LRPPRC PPP1R1B GFM2 PRUNE2 PPIL2 UGDH GIT1 RFT1 ANKIB1 POLR1F MIS18BP1 ATP2B2 TRAF3 OR2AP1 AASDHPPT NAALADL2 HRC TRIP11 SPATS2L BRCA1 KDELR1 DCDC1 PLEKHA6 DNAH7 CEP164 WTIP LRRC38 TSLIG3A KIF13B HYDIN PLB1 ALOX12B ATL1 PRDM10 SIN3A POLL DSCC1 PLEKHG7 INPP4A DNAH5 RNF175 OR9Q1 LIN54 ARHGEF17 PTCH2 RANBP2 ABLIM1 ABCF3 MYLK PLEKHH1 REV1 DIP2C ZFR RGS11 SLC22A14 CYTH2 RIMBP2 PIK3CG KYAT3 NBPF1 COL20A1 SLC22A23 TAF2 NPAS4 P2RX3 AHSG TOP1 ITGA2B PITRM1 RIMS2 TRPM1 ANO6 SLC2A9 BSPRY POLR3H AMOTL1 MYO5B NR1H4 TSC1 IFT74 IMPG2 ITSN2 MEAK7 ICAM5 CLEC11A SPDL1 BPIFC TMEM131L PPA1 PTGIS NRXN2 CTDP1 PTPRN C16orf86 RNF8 HSPG2 GCK MED24 CHST12 TACC1 UPF1 CNP SGCA PRKAG3 INPP5J HSPA14 PHLPP1 PREX1 PYCR1 BPIFB2 KIAA1549L ZNF318 IQSEC1 HSPA13 SCLT1 ZCCHC8 GPR61 CIPC RTEL1 ZNF397 SCN4B COL18A1 CFAP206 TREX1 IL36R SF3A2 GALT PRPF8 KMT2E OLFML2B WDR64 KATNB1 ZFYVE21 CFAP70 LAP3 TIGIT SCN5A VDAC2 SMG1 TBKBP1 MGA PON3 SLC5A1 MYOCD HAO2 YJU2 LPL PRR5L NFASC SIPA1 HMCN1 EIF3A JAG2 BCL7B ARMC8 CD79A KIAA0319 ZNF672 ARAP1 NFIX PPP1R12A DUSP8 OSTM1 HPS4 MPL ROR1 TMEM61 EXOC2 JAM3 SPEF2 ANKRD13D ARHGEF10L TYRO3 LRP10 OSBPL9 CRLF1 QRICH1 NKAIN2 GPATCH2L DCTN1 KLC4 ZNF385A STK39 SLC9A9 PCDHB5 ANKFY1 ZNF585B TSSK2 PRPS1L1 OSGEPL1 GOPC GTF3C5 DOCK6 TMEM116 GRM2 FAM20C TLK1 SRPK2 PER3 DISP3 CASP4 TRIM60 ABCE1 IQCC GRAMD4 RASSF4 MIDEAS LRP6 ATP1A3 OSCAR CPAMD8 TRPM2 DNAH8 LYST GABPB2 NADSYN1 GPD1 COL6A2 PACS1 SLC26A11 APRT OR5L2 RNF40 CYFIP1 AFAP1L1 IGSF10 CALCA SLC26A6 ABCG8 PSMC5 HECW1 SLC7A13 CIMAP3 MFHAS1 ZNF792 OR10H3 ABCA4 MYO15B FBLN1 NGLY1 RSPRY1 NR2E3 IRF1 TUBB6 MAPK8 NPHS1 ZIK1 ATG2A BRWD1 SDK2 ALDOB PTAFR TRAPPC3L DYNC2H1 BRDT OR10X1 MYLK3 EEIG1 NIPBL HDC RTL1 AMPD1 ATP2B1 GRK5 THAP9 CACNA2D1 FBN2 MYLK2 ZNF527 B3GALNT1 BRD10 ZACN DNMBP MNMIP1 FAM135B OCA2 PTPRZ1 SERPINB6 SMARCC2 HCK ADORA3 ZMYM4 ATP2A1 FGFR2 FILIP1 ACTA1 MANEA GRIN3A MAGI3 THRA ZAN POLR2B RARS2 CGN CBLB KMT2C EFNA3 ZNF724 CCDC66 GOLGA7 RYR3 KDM6B SOD3 CLDN14 MYO7A GATAD2A MS4A7 ELP1 MTERF1 ZFYVE28 CABP5 RAD21 ZNF235 LIMD1 TLE5 MCOLN1 POU2F3 SLC6A3 DHCR24 SLC6A13 MMAB MEGF11 USP32 PRKCSH SLC5A8 CTSW PDE2A ZNF560 MGAM ANO1 GTF3C4 DNAH17 CSPP1 BCAN TMEM237 MUCL3 KIF2C ZAP70 DISP1 NR1D2 CYP1A2 ADCY3 ADAM9 CDCA7 POLDIP3 GRM5 KCNH8 MKLN1 TRIM33 RAB2B CUL3 CDHR1 CAMK1D SLC39A14 APOA2 HHATL MYL6B CYB5R5 BAD FAM193A SF3B2 DNM1 ASB2 SIGLECL1 SPTBN2 IQGAP3 RRBP1 METTL22 ST18 RASA1 TNS1 TAS2R13 SCN9A NADK2 PKHD1L1 ATP2A2 PCLO MGAT3 MCM4 ZBTB26 PEG3 THBS4 IRF2 PLCXD3 FIMP1 SIPA1L3 TRPM4 KDM3A GPNMB LILRA4 XIRP2 MAN2B1 PIGL FAT2 ZNF780B HAND1 GAREM1 TIPARP ANKRD16 NOTCH1 NECTIN1 SKA2 DKK3 INSR COL4A4 OR51B5 OR8U3 ZNF442 APOL6 NPNT FHDC1 RAPGEFL1 ERBB3 CD1C GID8 ERMP1 ARNT BAP1 CLSTN3 FAABTP PTPRK NPHP3 MDGA2 ZKSCAN7 MYC MAX PPT2 HERC5 ABCC5 CLTCL1 ATP2A3 TNFRSF8 PLD2 KLC2 ZNF469 ZFHX3 MZF1 ELL LRRIQ1 HOOK1 TXLNB LILRA2 MEIS1 CYP11A1 PTGER4 NPY5R PLXNA2 KLHL6 CPLANE1 SGCZ SV2A PNPT1 PLEKHA8 RABL3 B4GALNT2 MMP16 AHCTF1 PRMT5 CACNA1D PDLIM2 RP1L1 VEPH1 SCNN1A PLOD3 CD9 RBPJ LIMS2 ORAI3 BAZ2B CD58 LMF1 TACC3 LACRT CNTNAP2 TMEM98 GPR158 KRIT1 ZNHIT6 PRKAG1 PITPNM3 KIF14 ABI3BP TICRR GGACT TP53BP1 APAF1 FOXA3 PTPRM DDX23 GSDMB ADD2 ZSCAN29 MYH11 MSH6 DSEL GNAT2 ST6GALNAC3 SLC12A3 MSI1 TNRC6A CSMD3 PML CCSER1 TCTN1 PLA2G4E RCOR3 OTOP3 PDCD6IP SLC26A9 IP6K1 EIF4ENIF1 FAM184A ILF3 NTN4 H3C2 IL17RD GOLT1B MYO18A COL6A3 USF3 KIF3B KDM1A IFT81 ELAPOR2 FAM135A USP20 CDC25C WDR36 ADAMTS9 RRH DMXL1 DSTYK CNOT10 FLOT2 CASKIN1 KLF6 ST14 TMEM247 DNAI2 SLC4A1 BIRC6 TMOD3 NAV2 VPS50 KCNA5 HCLS1 ARID3B ADAT1 NECTIN4 RCSD1 DLEC1 MRNIP PAPPA CFAP65 TMEM145 RAB6B OR5B17 ENAM SLC4A11 IRAG2 LPIN3 MYH10 DYNC1LI1 CARD10 RNASE11 CKAP4 PIEZO2 C1orf105 BPTF ILDR2 LSM5 MEN1 UPB1 PRPF40B SLC60A1 PKP1 PARD3B PITPNM2 AARS2 GFY ECE1 MYO15A EIF2B5 IKZF3 CHD4 ACAT1 ACVR1C CNGA1 GARIN5B MROH2B KCNK10 RASGRP2 SLC6A6 IQCE MKI67 RYR1 NBPF10 PRKG2 KLF7 KIF26B RFX1 CARS1 CDK12 SEMA3D CD96 ABAT KDM5B ABCF1 ARHGEF26 CAPN7 SOCS4 EMC7 VCAN PPFIBP1 VWA3A ODF2L DAG1 STON2 PLXDC1 CACNB4 BBS4 ZNF273 RNF182 PUS1 DNAH9 UNK ITGA8 ASH1L CELF6 TTN MYF6 CARMIL3 DENND1C ADGRD1 CASP8 FRMPD1 GSDMA GRIN1 FBXL20 STARD3NL ATP1A2 EXOSC8 SCFD1 GPR32 RETN NACA EPB41L3 DGAT1 MOCOS POP1 SETD5 ZNF20 SEMA4A RCCD1 TIGD2 PEPD C9orf78 DBH CARD14 RBM23 TMEM209 IL1B KLHL31 CIC SLC27A1 CIT GSTZ1 RCAN1 PNPLA7 TRIM26 CEP41 TRAPPC11 ABCB11 SPNS2 ATP6V1A TP53 GRM1 COL22A1 ANK2 TGM6 CCDC77 SSC4D POLR1A PAX6 HECTD4 SNRPD2 ZNF841 CLEC2D WNK4 CEMIP USP2 FBRS NAAA ESPL1 SSUH2 TMPRSS3 FREM3 ANKRD27 CAMSAP2 FLVCR2 PLCD4 FARP2 NR1I2 EGFLAM USP36 PPP1R9B CARS2 IL12B SH3BGRL3 CEP128 HEG1 ROCK2 ARHGEF33 EIF4G1 ARHGEF10 CELF1 FGL2 PTX3 DIPK1B SLC7A9 SPTB DDB1 SLC10A5 IST1 KALRN ADRA1A FHIT IL31RA TTLL6 MTUS1 APCDD1 RGMA MRPL2 XDH SERPING1 ZNF547 FNDC7 ZNF280B PTN PCDHGA7 COL6A5 ZNF534 MDK GSTA1 PHF21A ARHGEF11 ERVFRD-1 SPTA1 MED12L CYP3A43 COL4A2 TEK ARPC5L TERF2IP GATAD2B TBX10 UNC79 CLVS1 STIL ITGAX ZNF483 PARVB ATP2B4 UTP18 IL27RA TLE4 ARHGAP20 CIMIP2B ASXL3 FN1 DAB2 CNPPD1 SPRR1B WWP2 ABCC9 USP54 RUNDC3B RELN PAMR1

Column: 41467_2019_8593_MOESM5_ESM.xlsx-P2_snv-geneName
Caption: Supplementary Data 2
Genes (341): BDP1 GLRA3 LRP1B ARFGEF2 CACNA1G RCL1 ALDH5A1 AAK1 RPS6KA4 TP53 UBOX5 COL11A2 CAND1 MT4 NAALAD2 COG4 MTERF1 CENPT OR12D2 MAP3K12 DOT1L FOXC2 CSDE1 DIP2C RAD51B GSE1 RNF20 TCF20 ILDR2 FAM120B KIAA1549 ZNF236 DPYSL5 EIF3I ARHGEF10 WSCD2 ZKSCAN2 IGHMBP2 ZNF804B NIPA2 ZNF76 PRPF8 ILF2 TCHH IGFBP7 VPS13D PCIF1 PAM CSGALNACT1 CACFD1 CELF6 GLRA1 DDR2 SERPINF2 RPS6KC1 CCHCR1 LHX8 OR51A7 DDX27 DOP1A ZNF384 ZNF451 HNRNPH3 TROAP MYH2 SPARC ABCG1 KCNB2 MRS2 FRY QSER1 TRIM36 CNTLN CDK2AP2 SPECC1 KCNIP4 ANKFY1 PYGO2 RPTN MYH1 ANKRD46 ACSL5 MYRIP SPATA31H1 KIF21A FBXO30 ZNF43 SPTBN2 IGFBP4 CPA6 CDH16 RESF1 ZNF577 UBAP2L TACC1 DOLK FGL2 DMBT1 VARS2 ACTL7B GRPEL1 CAST EIF3E RELN ACO1 VRK1 HMGXB4 ABCA10 USP48 PDE3B ERCC4 NUMA1 NEDD9 ZNF341 ERCC3 HYLS1 HLTF SUPT6H ANO9 SLC4A5 DYNLL2 ANKRD42 SLC38A11 HSPG2 USH2A L2HGDH PAQR5 PRG4 NRCAM MRC2 KDM2B DCTN1 PACSIN1 KLC1 PIK3CA COL9A3 KDM5B GANC PREX1 FAM194C NSRP1 LARGE1 MAP3K5 ME2 SEC23B CIC DTL WNT2 APH1A SDHC SNTB2 CCDC77 SF3B3 EME1 AKR1E2 AGER SAMHD1 UBA3 USP37 HK3 KCTD19 BTN3A2 CDH1 PSAP SPATS2L ADAMTS12 ZNF112 PDCD4 ZNF221 RGS5 ADORA3 LAMA5 GNPTG CSF1 MTAP SCFD2 ZNF347 TWF2 NUP210 ANTXR1 COA8 PCDHA3 ADGRE1 BEND5 MYO1B TNFAIP1 NAA35 DPP4 FBXW11 SORL1 GLYCTK PPP2R2B OR5AS1 DUXA MUC4 ABCA7 CCNJL COMMD2 SYNJ2 IMPG2 PDCD11 PGBD1 CHD2 FLG2 CAMSAP2 APPBP2 CADPS MED1 SUGP2 PHF3 RABGAP1 PUS10 LPIN1 SLITRK1 CTSD SFSWAP ARFGAP1 SLC9A2 CD209 ZNF490 ZFC3H1 TET1 RAD50 CCR2 ITGA2B CACYBP DNASE1L3 OR51I1 MAPK13 CEP112 SIN3A TEX14 SERPINE1 ATG16L2 ADCK1 DCLK3 GEMIN5 ABCF3 NPEPPS LTBP2 DENND5B ARHGEF12 SI SPATA7 HM13 DSP ABCB1 UAP1L1 ACVR1C NBAS TIAM1 ITPRID1 PPARG SLC28A1 RIMS4 ITGA4 ADNP2 AMOTL2 STAG3 ZNF625 POLR3E LRP5 ZKSCAN1 ANKRD12 FBXO32 VPS18 UBE2D4 ATP6V1C1 SASS6 PLK4 SIPA1L2 DISP3 BIN1 ABHD2 ABCB8 NFKB2 ZNF462 CFAP53 ZNF354B MRPL48 FKBP15 CROT GBX1 TOGARAM1 EPB41L4A RAPGEF3 WNK2 HNMT NFAT5 REV3L NLRP14 VDAC1 MYH9 ZNF570 SNRNP200 DPH5 NME7 MAPKBP1 TLN1 COQ3 RNF166 PALD1 EZH1 UPF2 CLEC16A RAPGEF4 TSC2 DMXL2 TRANK1 TIMM44 NDRG3 SPAG17 SOS1 DCDC2B SPA17 FSHR COBL LAMC2 CNGA4 NDST2 TNFRSF11A TRIML2 SREBF2 ABCC12 PRR14 SNX32 TBC1D13 OTULIN LDLRAD2 LDB2 WDFY3 NAV3 PRODH ZFP64 ECPAS SAFB2 EGFLAM ATP6V0D1 GRIA1 MTFMT TOX3
